Paper: PMC12264612
Gene lists read by software from the paper's tables and supplementary files (Rummagene). Names were converted to human gene symbols, whatever the organism studied; row order is not kept.

Column: mmc3.xlsx-Sheet1-Unnamed_2
Genes (329): TRIM49D1, MYBPC1, HSPA1B, SGIP1, CCK, PREX2, MYH7B, STON2, ZNF705G, ELOVL7, RSPO3, UBE2C, PKIB, EGR1, IL17B, TRIM49D2, COLQ, MMP1, THSD4, LEUTX, TRIM49B, PRAMEF11, TRPC5OS, PRAMEF27, ZNF679, VCAM1, RFPL2, TAF11L11, KIF20A, PRAMEF12, RXRG, EGR3, ADGRV1, CCDC148, NDRG4, C11orf96, NEFL, ADGRG5, BRDT, SACK1D, CST6, CGN, TRIM48, TAF11L14, APOD, FAM20A, LRRC7, DMBT1, MBD3L5, PRAMEF26, HNRNPCL1, ASPM, HNRNPCL3, CXADR, KIF14, DLGAP5, RFPL4A, PLEKHH2, MAP1LC3C, HEY1, TRIM64B, CSMD1, CLDN14, PRAMEF17, KHDC1L, MYOZ1, KLF17, TRIM51G, PRAMEF14, KLF18, GPR19, ISG20, DUXB, RRAD, CSNK2A2IP, PRAMEF10, SPINT1, SOHLH2, PLVAP, HELLS, MFSD2A, CCR4, HBA2, SYT7, SVOP, FREM2, CCNO, DUXA, SYT6, DENND2A, PADI2, TRIM49C, SLC34A2, STIL, SLC2A3, KIF27, HMCN2, NRAP, MDGA1, SSU72L1, EFR3B, TRIM43, SLC4A8, C8orf33, GRAMD1C, RFPL4AL1, KCNF1, CKS2, EXPH5, PRR23D2, MBD3L3, PTGER3, GRK1, FRG2, TAF11L2, KDM4E, ANKRD18A, USP29, FA2H, KPRP, PRAMEF25, KDM4F, SAMD12, UBTFL1, DSP, A2M, PRAMEF18, BAAT, TMEM156, HSPA2, PPP1R3A, MYCT1, C3, TIPIN, CLC, SPRR2G, NMRK2, PRRG4, PLEKHG1, CADM1, CKM, C1orf105, PRAMEF20, PLEKHD1, BCL2L2-PABPN1, SLC39A8, GSG1, PDE1A, CLDN5, EXOSC10, CDC25A, SSU72L6, KIAA1755, XIRP2, ADGRG1, PRAMEF6, HNRNPCL4, BICDL1, DNAH7, PRAMEF2, FRG2C, MYOM2, UNC5D, ZSCAN5C, GALNT6, TRIM51, HNRNPCL2, GJA5, SLC16A6, TC2N, MAP7D2, SSU72L3, PRAMEF5, PCARE, CFAP97D2, PLD1, HKDC1, TNNC2, MBD3L2, PRAMEF1, ODF2L, KNL1, STEAP4, ERICH6, NR4A3, ENPP2, MBD3L2B, VTCN1, CA2, GJD4, CTH, CHRDL2, AREG, ACTN3, DIRAS3, DCX, CFAP95, PPP1R14C, SPEF2, TNFRSF13C, FAM90A1, UGT3A1, E2F8, UNC13A, PRR20G, PRAMEF33, FGFR3, SEMA4D, GPD1, SERPINA9, NDP, GJD2, MELK, HSPA1A, NEFM, PRAMEF4, KLHL15, CYP1A1, SPAG6, PNLIPRP3, PCDH1, TAF11L12, CAMK2B, DNM3, ERICH5, SSU72L5, TSACC, ZSCAN5B, PRAMEF7, ZC3H11D, TIMM8A, RNF128, PRAMEF9, SAMD15, ZNF587B, SSU72L2, CA3, LGALSL, LGR6, RPE65, ACTA1, HERC5, AIF1L, ID4, CCL26, LTF, H3Y1, PADI3, CCNA1, CD53, LRRC38, PIPOX, EEF1A2, CPVL, DNAJC12, ZNF705A, ABRA, CDC20, PDZK1, TRIM49, MAPK8IP2, PRR11, GUCY1A2, PNMA2, MX1, TAF11L13, PYGM, NCF1, SSU72L4, RBP7, HBA1, CHRM4, GSC, CFAP44, BARX1, CENPA, GBP6, NT5C1B, SRSF12, CPHXL, MYL2, RFPL4B, TPD52, PRAMEF13, PRAMEF19, MIXL1, LACC1, OCLN, ZNF280A, TRIM60, EXTL1, TRIM43B, RFPL1, TENT5B, LAMA1, ZNF596, MATR3, CA4, PDK3, ZNF296, PRAMEF15, IGSF22, ALPG, TPRX1, LY75, PIK3R6, EFCC1, NEFH, DUSP2, SLC16A10, BDH1, ZIK1, ZNF578, CTSV, MBD3L4, CLEC17A, PNP, GPRC5A, NEU4, KIF5C, CCDC30, TYW1B, CCDC3, ALYREF, SLC3A1, PRAMEF8, ZIM3, IGFN1, CSRP3

Column: mmc3.xlsx-Sheet1-Unnamed_8
Genes (62): ADAMTS5, PDIA2, SLC4A4, PI16, TGM1, DERL3, TMEM255A, GMFB, ITGA4, CLSTN2, C1orf167, KISS1, SLC38A4, SNAP91, SLC7A7, ACSL4, ABCA3, RASGEF1A, DUSP8, CRIM1, B3GALT2, APOL4, SPOPL, DMC1, ACSM5, ALDH3B1, NCKAP5, MSTN, SLC47A2, TAMALIN, ITGB2, ALDH3A1, LIMS2, SBSPON, TRIM16, SLC46A3, KCNJ6, SHB, KCNB1, RNF144B, COL4A5, ADAMTSL4, LRP4, HDAC4, FAABTP, USP46, VSIR, RASSF2, NAV3, NEURL1, AKT3, RELL1, MYH1, LYPD6B, CHIC1, P2RX1, PAWR, DESI2, TM7SF2, ANKRD65, LRRC8B, C4orf54
